Paper: PMC9034603
Gene lists read by software from the paper's tables and supplementary files (Rummagene). Names were converted to human gene symbols, whatever the organism studied; row order is not kept.

Column: 12957_2022_2590_MOESM1_ESM.txt--Table
Caption: A total of 53**1**  Additional file 1
Genes (523): TNIK, ATG3, PIK3CA, UBQLN4, PRKAG3, DYNLL1, ZNF681, FBXO7, CFLAR, H3C6, IST1, TOMM40, STK32A, BCL2L1, GDF5, NUP93, HSPA5, SRPX, RUBCN, FIS1, CLVS1, TEAD4, BECN2, EGFR, NAMPT, TP53, KCNQ1, TSC1, CHMP4C, CA7, FUNDC2, CHMP2B, PIK3R4, PRKAG2, CTSL, CTSA, PDK4, ARSB, VPS25, TECPR2, ALKBH5, FOXO3, HSP90AA1, TEX38, EEF2, SNF8, HGS, RAB11A, S100A9, VPS33B, CAPN1, STAM, MAPK8, P4HB, H3C3, DLC1, EVA1A, CAPN2, PIK3C3, CXCR4, ACBD5, SLCO1A2, TP63, NME2, CTSD, IKBKB, LAMTOR5, BOC, SUPT3H, BCL2, DAPK2, BAG3, PTEN, RB1, CDC37, RAB5A, SLC1A4, MAP1LC3A, RELA, MVB12A, EMC6, CDKN1A, ITGA6, NRG3, ATF6, TXLNA, SERPINA1, CD93, SNRPD1, RRAGD, MEX3C, DNAJB1, VAMP3, NPC1, FADD, BAX, LRSAM1, TNFSF10, SNTG1, ATG12, OPTN, TOLLIP, CISD2, DYNLL2, MAP1LC3C, WDR45, PRKAG1, FAM13B, IKBKE, SLC37A4, PHF23, ATP5IF1, PNPO, NRG2, ITGA3, HPR, RGS19, TP53INP2, PFKP, MAP1S, NRBF2, MRPS10, ITPKC, ATG2B, NBR1, ERO1A, MSTN, VPS37C, SQSTM1, ERBB2, ACKR3, CTSB, NEFM, CAPNS1, MAP3K12, MAP1LC3B, ITPR1, HSP90AB1, TSG101, HIF1A, VPS36, ATIC, ASB2, RRAGB, VTI1A, CPA3, REP15, RPS6KB1, TP73, WIPI1, EIF4EBP1, MYOM1, PARP1, ATG4B, BNIP3L, OBSCN, NTHL1, TRAPPC8, DNAJB9, VMP1, USP10, CDKN1B, NDUFB9, ATG4C, SNRPB, ZKSCAN3, KIAA1549L, UVRAG, PELP1, RPS27A, ATG7, GMIP, LAMP2, PRKAR1A, HSPA8, NRG1, PTPN22, NCKAP1, GAPDH, SLC25A19, GABRA5, ADAMTS7, MTERF3, ELAPOR1, FANCF, MTSS1, SLC1A3, RRAGC, MBTPS2, VTI1B, DDIT3, EIF2AK2, RB1CC1, ANXA5, PI4K2A, BIRC5, H3C10, DIRAS3, UBB, ATG5, TOMM6, SUPT20H, SLC35C1, SNRPB2, RAB1B, HCAR1, TBC1D17, KCNK3, CASP8, CHMP3, VAMP8, KRT73, HDAC1, MAPK1, H3C7, IFNG, MRPS2, MAP2K1, EEF2K, EVA1B, FOXO1, EIF2AK3, PHYHIP, CRNKL1, BAG1, TBC1D25, WIPI2, FANCC, ITGB1, SESN2, FCGR3B, ATG9A, HILPDA, RRAGA, LIX1L, FAM131B, REEP2, CD46, HAPLN1, ANXA7, UBC, VPS16, SNAPIN, TMEM59, PARK7, PSEN1, CCL2, CHAF1B, TIGAR, STOM, PDK1, LAMTOR1, SPHK1, USP13, FGF7, FKBP1B, VPS39, APOL1, TMEM203, PEX3, ATG16L1, ATF4, LSM4, MYH11, MYLK, LARP1B, CLN3, VPS37D, TSC2, VPS11, CANX, PPARGC1A, PPP1R15A, MFN2, SAR1A, MAP1A, FXR2, RFWD3, NR2C2, MAPK8IP1, GABARAPL1, TOMM7, H3C12, STAT2, PRKAB2, ILRUN, MLST8, NLRC4, GABARAPL2, LGALS8, TREM1, UBQLN1, S100A8, CHMP4A, HK2, DKKL1, ABL1, DAPK1, SPNS1, TM9SF1, LAMP1, FOS, FUNDC1, DNAAF2, STK11, HDAC6, SPATA18, CDKN2A, TCIRG1, RETREG1, IRGM, VPS4A, CSPG5, NFKB1, VTA1, ZCCHC17, BIRC6, DRAM1, CAPN10, STBD1, XBP1, H3C1, ARSA, ACIN1, MAP1LC3B2, NKX2-3, TMBIM6, PRKCD, MAP2K7, PGK2, ULK2, SLC35B3, HSPB8, CLEC16A, PRKD2, VPS18, FKBP1A, SLC22A3, TECPR1, IFI16, NAF1, LMCD1, USP30, TOMM5, TMEM39A, PRKAA2, KIF5B, ERN1, EI24, RNF41, DAP, ATG2A, CASP1, C1orf210, LAMTOR2, RAB7A, GAA, VPS37A, PEX14, CAPS, PIK3CB, NFE2L2, ZNF189, EPM2A, CHST3, CASP4, PLEKHM1, H3C8, MTMR3, TOMM20, BNIP3, MTMR14, ULK1, MAPK3, ACTRT1, TP53INP1, FANCL, AKR1E2, MAPK9, GRID2, PRKN, EIF4G1, RAF1, SNRPF, TRIM17, H3C11, RAB1A, HSF2BP, RAB12, SIRT1, PRKAB1, GNAI3, CD163L1, PRKCQ, MFN1, TUSC1, CHMP2A, LAMTOR3, BNIP1, ARNT, TMEM74, RBM18, PTK6, ULK3, HMGB1, FABP1, TOMM22, TMEM208, H3C2, H3C4, PPY, CASP3, PRKG1, ZFYVE1, ATP13A2, EIF2S1, LAMTOR4, TFEB, LIX1, ATG4A, RPTOR, MYC, PACS2, BLOC1S1, ATG4D, GABARAP, RIMS3, SIRT2, KLHL24, VAMP7, TRIM5, IHO1, VPS37B, RBIS, ATG16L2, TOMM70, STX17, EDEM1, CHMP6, RHEB, SCN1A, MARK2, VPS33A, TBK1, DPF3, SFRP4, VPS28, ST13, ALPK1, UBQLN2, VPS41, PRKAA1, MBD5, RAC1, ATP1B1, PEX13, VIPAS39, SMURF1, SNX14, PINK1, IL24, ATG13, RNF185, BAK1, ZNF593, FGFBP1, C9orf72, MTOR, YIPF1, WDFY3, LRRK2, VPS4B, FGF14, CX3CL1, COX8A, P2RX5, PEA15, KRT15, RACK1, CALCB, NHLRC1, TBC1D5, C5, GRID1, RAB24, FAS, BID, ATG14, DZANK1, STX12, SNAP29, VEGFA, ITGB4, ATG101, GOPC, ATG10, STAM2, WDR45B, CHMP4B, PLOD2, LENG9, VDAC1, SERPINB10, BECN1, AMBRA1, IPPK, RAB23, TMEM39B, SH3GLB1, CAMKK2, KRCC1, CLDN7, ATG9B, FNBP1L, CCR2, DRAM2, RAB33B, MDH1, HAP1, UBA52, EPG5, SLC6A1, CALCOCO2
